Paper: PMC11852348
Gene lists read by software from the paper's tables and supplementary files (Rummagene). Names were converted to human gene symbols, whatever the organism studied; row order is not kept.

Column: ALZ-21-e14592.nxml-TABLE_4-Gene
Genes (5): TIAM1, NEO1, PDE4D, MOB1A, DYM
